Paper: PMC7812659
Gene lists read by software from the paper's tables and supplementary files (Rummagene). Names were converted to human gene symbols, whatever the organism studied; row order is not kept.

Column: 12979_2021_216_MOESM1_ESM.docx-0-Specificity
Caption: Immune Monitoring Center (HIMC) at Stanford University. Details are reported in Brodin et al. [**1**]  Additional file 1: Supplementary Fig. 1. Manual gating schema using the FlowJo v9.3 software (TreeStar, Inc) for one representative FCS3.0-file generated by Mass Cytometry (CyTOF). Supplementary Table 1. CyTOF panel used for data acquisition at the Human Immune Monitoring Center (HIMC) at Stanford University. All antibodies were conjugated in house. Supplementary Table 2. Manual gating strategy for the 41 cell types remaining after filtering for our analysis
Genes (14): CCR7 CD14 CD19 CD24 CD27 CD28 CD33 CD38 CD4 CD8A IL7R KLRB1 KLRD1 NCAM1
